Paper: PMC12648935
Gene lists read by software from the paper's tables and supplementary files (Rummagene). Names were converted to human gene symbols, whatever the organism studied; row order is not kept.

Column: 13148_2025_2015_MOESM2_ESM.xlsx-Table_S4-Table_S4_Literature_References_for_Genes_Associated_with_Alzheimer_s_Disease_in_the_Network
Genes (10): SORL1, GSK3B, TNF, BIN1, TLR4, HGF, APOE, IL1B, PICALM, CLU
